Paper: PMC3518257
Source: Rummagene, which extracts columns of genes from supplementary tables. Genes are given as human symbols even where the study used another organism, and not in the table's order.

Column: 278652.f1.doc-0-gene_name
Caption: 76 proteins including 54 up-regulated and 22 down-regulated ones with more than 2-fold changed have been listed in supplementary materials. The contend of lists including protein names, gene names, accession number, MW/pI, coverage, scores unique, cellular component, biological process and fold changes. The protein information was obtained from the database of UniProtKB/SWISSProt  Click here for additional data file
Genes (54): ACTA1 ACTG1 AKR1B1 ALDOA ANXA1 ANXA2 ANXA5 ATP5F1A ATP5F1B CALR CFL1 EIF4A1 ENO1 ENO2 GAPDH GSTM3 HNRNPA2B1 HNRNPC HNRNPH1 HNRNPH3 HNRNPR KRT17 KRT18 KRT19 KRT7 KRT8 LDHA LDHB MDH2 NONO NPM1 PDIA3 PDIA6 PGK1 PHB1 PHB2 PTBP1 RPS3 RPSA SERPINH1 SET SFN SYNCRIP TLN1 TUBA4A TUBB TUBB2B TUBB3 TUBB4B TUFM VIM YWHAE YWHAG YWHAQ

Column: 278652.f1.doc-1-gene_name
Genes (22): BASP1 CANX CCT8 CLTC CNPY2 DDX3X FASN HNRNPU HSP90AB1 KPNB1 MYH9 NASP NME1 NME2 PEBP1 PLEC RPS19 SLC3A2 TARS1 TFRC TKT XRCC5
